Gene lists read by software from the paper's tables and supplementary files (Rummagene). Names were converted to human gene symbols, whatever the organism studied; row order is not kept.

Genes (11): PDE4D, PLPP1, RBM47, SNCAIP, LAMA2, PRKG1, NR2F1, PDE1C, STPG2, NPAS2, THBS1
Column: thnov14p2127s1.pdf-4-CXCL9

Paper: PMC10945348
